Source: Rummagene, which extracts columns of genes from supplementary tables. Genes are given as human symbols even where the study used another organism, and not in the table's order.

Genes (1660): IGF2BP2, GAPDH, DYNLL1, WDR5, CPNE4, ISY1, NDUFV2, HLA-DPB1, IDH3G, MFAP4, CLPTM1, COL18A1, RER1, PURA, OCIAD1, ATP6V1B2, TLN1, WDR11, MTARC1, PSMD11, ABHD11, SEC31A, ADSL, RAN, ZMYND11, TUBB6, NCKAP1, PRDX5, PTBP1, F9, LEMD2, WDFY1, MAGOH, ATP5MG, CNPY2, MESD, HNRNPH2, MYO1E, TUBA1C, H3-3B, RAB3GAP2, CCT5, YWHAB, ACTB, CNIH4, ITIH2, CORO1C, ETFA, H4C4, SDF4, CST6, API5, NDRG1, ERG28, H3C7, LTA4H, MDH1, CPSF1, FKBP8, ARHGAP1, TALDO1, HIBADH, NF1, SLC25A24, SCP2, H4C3, S100A11, TF, HNRNPA2B1, PDS5B, RPL17, CPSF2, AIFM1, CLU, YWHAG, CTSB, UBE2N, IMMT, H1-5, FASN, UCHL3, DYNLT1, ARRB1, RPS26, ACOX2, PABPC1, SNX1, KPNA1, TAX1BP3, HLA-F, ACSL3, MGAT1, IQGAP1, FAM162A, HRG, TMED10, TINAGL1, SFXN1, FNDC1, OTULINL, DHX15, KRT19, CTSZ, SPTAN1, LGALS1, EPCAM, RACK1, LMF2, UBA1, ALOX5, IQGAP2, ATP5MK, MRPS27, HNRNPUL2, PPIA, LGALS9, SEH1L, VCAN, SKIC2, PAFAH1B2, PDIA6, RPS20, PDLIM5, H4C15, MRPL23, BST2, CYB5A, ENTPD1, DHRS1, MYG1, LAMC1, TP53BP1, PMPCB, PRMT9, DPT, GUK1, MIMS1, GPAA1, TBL2, SLFN5, RPS8, ATP13A1, EFHD2, PTGIS, RETSAT, CAP1, MYL4, SDF2L1, ATP5F1D, SF3B5, LAMP2, RPL15, SF3A3, ACSL5, ACSL1, ATP5F1B, CLCC1, EIF4G2, TNPO1, RHOC, SAP18, TLN2, SCCPDH, MLEC, DPY19L1, ITIH1, RPS6KA1, SRSF6, PASK, MYADM, SURF4, TSTD1, PSMC6, FH, NDUFB4, CPT2, SLC27A6, PDCD6, STT3B, GLA, PRPF31, CIRBP, TPM1, DNM1L, ESYT1, HK1, PCCA, EXOC1, HNRNPH3, MPST, SYNCRIP, ATP1A1, OXCT1, NDUFS3, PDIA3, SLC25A4, FLII, NPTN, MTX2, SPCS2, PRKAG1, INF2, RPLP0, PDE12, SEPTIN9, H4C5, MAGT1, TMX4, VASP, ATP6V1A, PPIB, DDX39B, DUT, TM9SF4, GGCT, VIRMA, PARP9, EMC2, NXN, CSE1L, RTN4, MCM7, SEC23A, RAB1A, ALG9, VPS16, U2AF1, ZMPSTE24, RPS16, LMAN1, COX6B1, SLC2A1, CYRIA, MAPK3, PLPP3, ARHGDIB, VDAC3, NDUFB10, SLC27A2, PARP10, STAT5B, CTBP1, SSR1, NLRX1, LAMA1, PFKL, CRK, VPS35, CISD2, RPSA, SRI, RPL35A, NDUFAB1, HADHA, CORO1A, SYNE2, IFIT1, PSMA6, SNX5, NPNT, SPNS1, GALK1, LTBP3, EIF3L, SPARC, RALY, LNPK, HNRNPR, CSK, PC, EIF3I, GNAI2, ACADM, DCTN2, UQCRFS1, TEX10, ACSL4, BZW1, UPF1, RAB14, CA4, HNRNPDL, CCT6A, MRPS7, MOGS, ACBD3, ETFB, GRSF1, HNRNPD, EZR, ACADVL, SND1, HNRNPA0, STX12, ALDOA, MRPL27, SYPL1, NFKB1, ERAP1, CLIC6, SH3BGRL, KRT18, TRIM25, PDS5A, RPA2, MYH9, RPS18, BPNT2, GBP2, SPTBN1, SLC25A11, MROH1, TKT, ETFDH, H2AC6, EHD2, PFN1, HLA-DRA, YY1, NIBAN1, PCBP1, XPO5, ARPC1B, HIP1, AARSD1, VWF, PTDSS2, RAP1GDS1, CD151, VPS4B, AQR, SART3, LMNB2, OGFR, DNAJC11, SERPINH1, RPL27A, CSTB, SACM1L, NDUFB5, ECI1, MTCH2, RPLP2, GPNMB, DCPH1, XRCC5, NUMA1, GFUS, SRRT, PPP2CA, ERP29, FMOD, SSR4, PSMD2, AP2A1, CORO1B, EPHX1, ITPR2, ITGA6, STOML2, GNAS, ATAD3A, KDSR, GANAB, GSR, POLR2B, NDUFAF2, GET3, PSMD8, APEX1, CLIC1, ALDH18A1, ADPRS, ARHGDIA, RANBP2, ALDH1A1, CPVL, SPCS3, SH3BP1, FBN2, PRPF8, CHMP4B, H2AC20, MYL6, RTRAF, STIP1, MAPK1, CYB5B, SMCHD1, FERMT3, RPS11, TMEM109, TAF15, DHX9, POGLUT3, TMT1B, DECR1, SFXN3, FKBP1A, DSP, ADRM1, TIMM9, DCN, KRT8, EMC1, CNN3, FAF2, LAS1L, UQCRQ, SLC4A1, CHCHD6, RPS3A, TNPO2, PRKAR1A, SSB, DPP9, RPL7, SRSF3, PRSS23, PDHA1, DDOST, GLG1, GLRX5, CLTC, LMNA, GNAI3, LRP1, F12, GATM, COL1A2, IPO5, IFT27, CROT, H3C10, PCOLCE, RTN4RL2, HEXA, SBSPON, TRIM2, AFG3L2, CCT3, CNOT1, SLC17A5, BAG6, STAT2, DAD1, P4HA1, PSMA5, RDH11, LYN, NID2, TOR1AIP2, DES, ARPC3, H3C4, RPL35, APOO, SET, MCU, PRELP, ITGB6, MACROH2A1, MRPL12, PRKAA1, MYO5B, ITGAV, THSD4, RPL4, TXNDC12, H4C16, NIPSNAP1, RNF167, RPL18A, CAVIN3, MFN2, UGGT1, AAAS, MATN2, MMAB, MYO18A, HLA-B, PMPCA, TJP2, PRPF38A, AHCY, H3C6, BDH2, VCL, TRIP10, TUBB, ITPRIP, UBR4, H3C14, CYBC1, GATD3, NDUFS7, TIMM10, DDX17, ENDOD1, MSH2, RPS7, FGB, PRKCSH, PNPT1, FKBP2, RBM14, HSP90B1, MBOAT2, HP, MRC1, GCLM, IMPDH2, CDH1, SUCLG1, AKT1, ACSF3, NAGA, TPO, COX6A1, RUSF1, IRF9, OTUB1, SEC13, COX5A, SORL1, CDK5RAP3, VDAC2, HACD3, AP2B1, ELAVL1, TOMM40, FGG, SPTLC1, PRKRA, SNX2, ARF4, ATP5PO, COL3A1, MTA2, LCP1, PITPNB, LMNB1, COL4A2, RAB7A, DNAJC7, GNB1, MSN, P4HB, MYH10, SERPINC1, UBA6, RAB11A, BAX, MRPL37, PCYOX1, LETM1, MRPS16, KCTD12, UQCRB, PHKB, CNP, AK1, MCM3, ATP6V1E1, APOA2, C6orf120, VIM, H3C13, ATP5PD, TRA2B, PLOD3, CS, GAA, PFN2, PGK1, IKBIP, RUVBL2, SCAMP2, DKC1, TMT1A, CTSL, ENG, ARL6IP1, LSS, SDHA, MACF1, IPO7, ENO1, ZC3HAV1, ABCD1, UGDH, NT5E, PDLIM1, IARS1, PECR, NIPSNAP2, SVIL, CD207, ELOC, S100A10, ESD, RPL23, H3C3, ARAP1, RPS6KA3, DHRS7, ADK, EFTUD2, RCC2, EIF3A, KHSRP, ASAH1, LGALS3, FN1, PRDX4, CHCHD3, EML4, APOE, SLC39A7, TPP1, SLC41A3, TMEM87A, CAPG, SH3GLB2, MVP, RAB2A, HINT2, ALG5, UFSP2, LMAN2, USP14, ARF6, PTRHD1, RAD50, LRPAP1, DPYSL3, TM9SF3, RPL22, HADH, YWHAQ, DARS1, PLPBP, FKBP15, MAN2A1, SORD, VDAC1, BCAP31, AFM, SLC38A10, HBD, ISLR, DDX3Y, MRPL4, ECM1, DDAH2, HNRNPL, ECH1, PRDX6, GLUD1, BLMH, RPS13, EEF1D, PPL, CKAP4, GNG12, COL6A3, THOC6, PDCD6IP, ALDH5A1, RPL18, ERMP1, VAV2, MSH6, LTBP1, U2AF2, PLAT, ABHD10, EEF1G, TRIM28, GNAI1, NDUFA7, RAB34, ATP5F1A, TBCD, RAB5A, NAP1L4, NAPA, EEF1B2, RBBP9, PSMC4, GFPT1, SDC2, SNTB1, VPS26C, ITGA1, DCAKD, PIGK, NNT, FARP1, PLOD2, SRPRA, RPL8, ILF3, RPL11, PUF60, SAMHD1, RAB5IF, VEZF1, RPS27A, GOT2, G6PD, GORASP2, PARP1, APOD, PPP1R21, FAM3C, UBR5, PTPN11, ATAD1, H3C1, NSF, SUSD2, RPS17, PDIA4, SMC1A, TOP1, H3C2, TAP1, H4C2, ARMCX3, ATP5PF, STAB1, PTGR1, GART, NOP10, MDH2, LGALS3BP, VAC14, SKIC3, PLG, RELA, CD5L, PARP4, BCKDHB, PSMA7, PTGES2, ERLEC1, HIBCH, USO1, KRT2, DDB1, EMC3, DOLPP1, ADGRF5, CDC42, CLN5, GALNT2, DHRS7B, ADAM9, TTLL12, COLGALT1, RAD23B, AGTRAP, NSDHL, XRCC6, TOR1AIP1, FKBP10, CBX5, RAB11B, BTD, PSMC3, APOH, MRPL30, DLAT, PFKP, SERPINA3, A2M, RPL21, PITRM1, MRPS9, ITGB4, HNRNPF, JUP, PLXNB2, RTCB, VPS26A, LRBA, SUN2, EMC10, RNF170, PELP1, MRPL40, PHB1, MYO1G, CIB1, HSD17B12, PTGES3L-AARSD1, COL6A2, ATP1B3, FLRT3, CRYZ, RPL12, AGPS, RAVER1, RBM12, RPS5, PPIG, PDHB, SNRNP40, TAPBP, TAPBPL, CADM1, IGSF1, DUSP3, CCDC22, RBM47, ARID1A, DPP7, DNM2, ABAT, CLPX, ATP5MF, ABCF1, GOLIM4, CPD, GOLGA2, XPR1, HSPA1B, IDH2, LAMA5, H3-3A, SPTB, CYB5R3, PPA2, THBS1, SERPINB1, PPP1CB, OLA1, CBR4, MFAP5, SGPL1, STK24, CAND1, CSNK2B, OPA1, CD59, OCIAD2, RAP1B, GCAT, NDUFS8, CAMK2D, HUWE1, UBE2I, ANK3, EIF4E, LY75, SUGT1, DPYSL2, ABR, RAB27A, ERGIC1, HINT1, MRPS11, LACTB, DNAJC13, SARS2, WDR1, RPL6, CHID1, PRPF19, PSMB1, SNRNP200, CYP20A1, SMAD2, SKP1, RBM39, EPRS1, TAGLN, GPX1, STAT3, HPX, SAMM50, PSMC5, MRPL28, RNH1, SELENOT, MTX3, VCP, COX7A2L, H4C9, PSMD1, SMARCA5, SEC24C, HADHB, SAR1A, MACROH2A2, NUP107, FAHD1, H1-4, PPA1, EMC7, ACSS1, RPS12, PRKDC, DYNC1I2, DHCR7, BLVRB, CPNE1, ITPR1, DDX5, OCLN, HSPB1, ABCD3, TIMM44, RALA, KLC4, GSPT1, VAT1, SNU13, ARL1, ACSF2, TUBA1A, PSMA1, TMEM165, HNRNPUL1, SYMPK, KPNB1, HNRNPLL, TMED2, HSP90AB1, KTN1, PLD3, PSMD4, CDC50A, CAPNS1, UQCRC1, BCAT2, DDX1, INPP5K, LRP4, COMT, FXR1, NARS1, PARK7, YWHAH, DDX3X, SPCS1, SEC11A, HSPE1, ATIC, TST, AKR1A1, NDUFS1, AP1G1, SCEL, HTT, H4C11, CDS2, CALU, NANS, TAP2, ACOT13, MCCC2, NUP205, FLOT2, GNB4, MRPL46, PIP4P1, SNRPD1, ATP2A2, EFNA1, GPX3, G3BP2, RUVBL1, APOC1, PSMC2, SEC63, AARS1, SPATS2L, P4HA2, SCFD1, SRP72, ANXA3, MYH14, HSPA5, MARCHF7, GALM, HMOX2, LAMB2, TCP1, DNAJC10, HSPH1, MYO1B, FIS1, RPS15, DPP4, ANXA2, NUP93, TACSTD2, MRC2, HTRA2, CCT8, CYB5R1, RPL13A, AP2A2, APCS, PA2G4, BANF1, RAB18, NIT2, ALDH2, CTSS, SUCLA2, ARF1, FLOT1, EIF4A2, NDUFB11, TMED1, ACOT9, SOD3, AOC3, CASP10, RAC2, SKIC8, TRIM36, NDUFS2, H4C12, FHL1, ECHS1, TMX1, SRSF7, NAMPT, AP3B1, FGA, CTNND1, MYO1D, NUP62, ACOT1, RRP12, CISD1, APOOL, NOP58, CTCF, ITGB1, CFHR5, CST3, LUC7L2, EFEMP1, EGFR, ALB, PHB2, AKR1B1, TXNDC17, UFL1, TXNL1, TPM2, SH3BGRL3, SUB1, GMPS, WRNIP1, HYOU1, NFS1, PPIF, LMBRD1, RPL9, PTCD3, SERPINB6, RPS3, SQOR, RPA3, H4C6, TYMP, RPL26, APOA1, TES, MAPRE1, RPL30, TAGLN2, MEGF8, FAS, FARSA, XPO1, MICOS13, ERBB2, TRIP6, COPA, TRIM47, GNS, COPB1, TGFBI, COASY, AGL, CBR1, PGRMC2, CD44, TMOD3, RALGAPA2, PLOD1, MGST3, PGRMC1, YWHAZ, DYSF, ICAM1, PREP, LUM, YWHAE, CTNNB1, SMC3, MYOF, SUCLG2, RPLP1, DNAJC5, PARP14, RPL24, SLC25A1, DNAJC3, ERP44, CHERP, OAS2, HNRNPU, ARPC2, HSPA4, ACTR2, IDH3A, CALR, TOMM22, NCLN, LPCAT2, HNRNPK, PANK4, MRPL44, EIF4A1, CAPZA1, C4BPA, PPIL1, ACO2, BSG, PTGES3, SYTL1, KGD4, GPD2, RBMX, HNRNPH1, MYO1C, PPP2R5C, GSTK1, USP7, PLTP, PSMD3, TMED9, TMEM43, RPA1, DUOX1, ACTG2, RPL27, ZNF22, FNDC3A, NUP160, SCARB2, C1QB, PSAP, CFL1, ATP2A3, SH3GLB1, SORCS2, COX5B, SLC25A5, DTX3L, MNDA, B4GALT1, H4C14, CD163, CPNE3, NIBAN2, HSPA9, LTF, RAB3GAP1, RREB1, GNB2, EIF6, TCERG1, MTOR, ITGA3, RAP1A, LAMB1, ANXA1, HBB, NDUFV1, RCN1, ATL3, HM13, PPP2R2A, NAP1L1, HMGA2, DSTN, ATP1B1, C1QBP, OXSR1, PRKAR2A, ERLIN2, ITIH4, CETN2, LPP, KNG1, SEC23IP, TRIP12, MBOAT7, USP9X, DIAPH1, CAT, EPB41L5, DNAJA3, CRELD1, DPP3, RCN2, EIF5A, EFEMP2, GGCX, ATP6V0D1, MAN2B2, ME3, ATP5F1C, LANCL1, TOMM70, H3C15, DNAJA2, INSR, VTN, GALNT7, NUP98, XPC, PRDX2, ZBTB20, EIF4A3, ISOC2, NHP2, HDAC1, TRAM1, TMED7, MCCC1, NPC2, ADGRE5, C1QC, ANKFY1, RPL19, SYNE3, MAP2K3, GALE, EIF3H, RPS21, TOR4A, ABCF2, PPP1R7, LONP1, LRPPRC, SRPRB, PPOX, RRAGA, COPB2, GLS, TUBB3, H2AZ2, FUCA1, ERO1A, SAR1B, KIAA2013, DLST, ARL6IP5, ARF5, VPS29, CDS1, TOP2B, PYGB, UHRF2, USP15, PCIF1, EXOC5, F2, FARSB, CFB, RHOG, EIF3K, H4C13, SMARCA2, POLR2C, TMEM205, SHMT2, LRRK2, RHOF, SLC25A13, EIF3B, CCT7, PDXDC1, ACTR3, MRPS18A, SCRN1, UTRN, EXOSC1, H6PD, SF3B3, HDGF, CSDE1, OSBPL8, SUPT16H, CLPTM1L, BRI3BP, GRHPR, HSP90AA1, CCDC47, ARMC10, ACTN4, QSOX1, PSMD13, PAFAH1B3, SMARCA4, PLVAP, ARFGEF1, ASMTL, PRDX3, CAD, CTSD, BCKDHA, STAT1, HSPD1, M6PR, GSTP1, PSMD10, MPV17, SOD1, ISOC1, TUBA4A, ADGRG1, RPL10A, APMAP, HNRNPC, MAP1S, NDUFA10, RPL7A, ABHD12, MRPS5, EEF2, APRT, STOM, ACTN1, CYB561D2, TPI1, SDF2, DYNC1H1, TFRC, ATP6V1H, KRT1, RECQL, AKR7A2, PHPT1, MYL12B, RPL13, PEBP1, CSNK2A1, NIPSNAP3A, TPM3, TNC, NQO1, NSUN2, CPOX, RPS6, CLIC3, ECE1, SRP68, FBLN2, ACAA2, IFIT3, MGST1, GRPEL1, EIF3M, PDLIM7, MFAP2, RPS4X, FBL, PRPF6, CCAR2, AGR2, ALDH7A1, RASA1, RPL5, FXR2, THNSL1, SNRPF, NDUFA12, CAST, GFM1, H4C8, SMARCC2, TMED5, LAP3, IGF2R, POSTN, MAPK14, EML2, TMEM214, VWA1, ACAT1, IFIT5, IARS2, RAB8A, AQP1, NUCB1, WARS1, RPL32, TUBB4B, HNRNPM, RHOT2, NAPSA, HNRNPA3, ATP6V0A1, TXNDC5, PPP1CC, NUP37, TG, EIF3D, CCT4, LRRC59, C7, SPOCK2, BGN, PDCD4, COL12A1, ATP5PB, PREB, ITPR3, PRKCD, NFU1, TGM2, RPL14, H4C1, RAB6A, PLIN3, RAB5C, CD36, GDI2, COX6C, TSFM, H3C8, PLS3, GPI, UGP2, VAPA, EIF2S2, GBP1, RPL38, NPM1, NDUFA2, SRSF9, MIF, ANXA7, XPO7, ANXA11, PSMD14, ACAP1, ARHGAP17, IGFBP5, CAVIN1, ATP6V1C1, NDUFA9, APLP2, HSPG2, HACL2, HSD17B10, TM9SF1, TSPO, ALDH3A2, ATP8A1, B4GAT1, AIMP1, FAM120A, BASP1, UBA2, EVPL, TMSB4X, COPE, SERPINA1, MARCHF5, SPTA1, PSMD5, ACOX1, NDUFB6, FECH, CERT1, GSN, PAFAH1B1, GSDMD, TWF2, STIM1, COPG1, TMEM33, ETHE1, ITGB3, HSD17B8, ANP32E, PI4KA, AK3, ILK, ANP32B, GLT8D1, NEDD8, MXRA7, EXOC4, EIF4G1, SLC25A10, COL6A1, COX4I1, IGLL5, PSMD6, LARS2, ACAD9, KIF5B, DNAJB11, SLC27A3, RFTN1, OGN, SLC25A3, COQ5, SEL1L, PIP4K2C, UBE2J1, PBXIP1, RPS9, ME2, PPP1R12A, SF3B1, PLEC, GOLGB1, FBLN7, MECP2, MRPS18B, PROS1, SNX18, RPN1, PSME1, CAPN2, DLD, LYZ, DNAJA1, HMGCL, UQCRC2, ACLY, UQCRH, ODR4, TARDBP, MAPK13, PPP2R1A, GPD1L, SDHB, VARS1, HNRNPA1, FUBP3, PTK7, HMGB2, CYFIP1, H3C12, SEC61A1, H3C11, CACNA2D1, PSMD7, AASS, HK2, CKB, RCC1, MRPL3, LDHB, ARMCX2, GSTO1, ZFX, DNAJC9, USP5, MIA3, SERBP1, SRSF1, SPTLC2, LDHA, MAOA, ABCB6, STUB1, ANP32A, SLC25A22, STING1, PKHD1L1, NUCLEOLIN, GTF2I, APPL1, TECR, EIF3F, RPN2, FLNB, AP5Z1, GBE1, A1BG, WASHC4, DBNL, MATR3, CAPN1, EMD, CRABP1, EIF3E, GOLGA4, CANX, MTHFD1L, CD74, CBX3, HDHD3, RPS2, NDUFA5, P2RX4, PDXK, TRAP1, NDUFA13, HLA-C, C16orf89, S100A1, CYC1, ASPH, PIGS, HSPA8, IFI16, POLDIP2, ATP11A, DPM1, TMED4, HAGH, PKM, LARS1, IFI30, TMSB10, ALG1, HSD17B4, RPL3, PON1, PHF5A, FLNA, EIF3C, GTF3C1, STXBP2, RAB10, MMUT, PSME2, ATP2C1, GLOD4, EEF1A1, RAC1, CNDP2, ACAA1, ANXA5, OGDH, CHD4, PML, CDC37, MYH11, CTSH, CTSC, SLC30A7, NME3
Column: 41467_2020_15955_MOESM8_ESM.xls-default-HGNC_symbol
Caption: uncovered several factors that are specifically expressed in tumors and LN metastatic lesions (Fig. **5**)  Supplementary Data 5

Genes (14): TG, ZFP42, MYC, RP1L1, ALCAM, ADRA1D, PPP1CC, MUC3A, MAP2K2, PLEKHA5, OR2L8, ATP10A, OR8U3, ACCSL
Column: 41467_2020_Article_15955.nxml--Gene_Name
Caption: analysis of normal vs tumor and normal vs LN metastasis showed a total of **1**  Table listing the somatic mutations detected for the tumor and LN metastasisADRA1DMAP2K2ACCSLALCAMATP10AMUC3AMYCOR2L8OR5R1PLEKHA5PPP1CCRP1L1TGZFP42

Genes (242): OIT3, MMP7, SLC5A8, KLHDC8A, IER5L, COL9A3, PCSK2, LYVE1, ICAM5, CLCNKB, GALR2, TMEM253, SERPINA5, CXCL17, SFN, MMP9, CLDN16, PLAUR, FCN1, KRT17, IHH, LINGO2, TREM1, LAMP5, GLP2R, MPPED2, PCSK1N, FAXDC2, CARTPT, CCL18, SCUBE3, CRABP1, FCN3, ZNF804B, PTCHD4, MATN2, SORD, MMRN1, HS6ST2, STK32A, SALL4, ASPG, TCIM, TMEM171, LYZ, PKNOX2, CATSPER1, GRIA3, RET, PRMT8, GATM, PDLIM4, ADIG, TRPC5, CITED1, ADCY8, AOX1, GRIN2C, TFF2, NPFFR2, OGDHL, BEX1, SLIT1, ZNF560, TFCP2L1, MISP, SLC22A31, S100A9, FAM180B, KIT, IP6K3, APOC1, CDC45, TFF3, MROH2A, SLITRK5, ALDH1L1, AOC1, TCEAL5, SLC27A6, FGFR2, WDR72, GPM6A, KIF20A, PLA2R1, ADH1B, SYT12, TUBB3, MYBPH, SCARA5, CWH43, APOE, ACAN, PHLDA2, BMP5, GRHL3, FER1L6, KRT14, PLEKHH1, HLA-DQB2, SEMA3D, LCN2, CDH3, CDH15, ECM1, ATP2C2, TMPRSS4, MYO1G, ABTB3, COL13A1, CSGALNACT1, CBLN1, CD70, SLC26A7, PRSS2, ALOX15B, HMGA2, CD164L2, PLEKHN1, PRSS1, COL23A1, LIFR, RAP1GAP, TRIM36, ANKRD22, PHEX, PAX9, SFTPB, GPER1, SERPINE1, KRT15, CYP17A1, LRP1B, TMC6, NAPSA, CCL13, TMEM92, EPHB1, FHDC1, CYSLTR2, OCA2, MARCO, NICOL1, SLC26A4, GDF15, MYOT, WSCD2, RXRG, SRARP, G0S2, CCL20, TCEAL2, LRRK2, ABCC11, TDRD9, RUNX1, FLRT1, TRMT9B, DPP6, TNFRSF12A, AZU1, KCTD8, CITED2, DDX25, RASGRF1, SMIM22, PRR15, FAM20A, DPP4, ROR2, PDZK1IP1, NKAIN4, SERPINA1, IL4I1, TMEM139, NMU, SPX, SLC5A5, AGTR1, IGFBPL1, TMC8, SLC12A5, CHIT1, CPNE4, TPO, PKHD1L1, RETN, PPP1R1B, ALDH1A1, TRABD2A, TREM2, PPARGC1A, LIPH, CXCL14, CHI3L1, TNC, RELN, SH2D6, ZMAT4, LCN10, ADGRV1, PRR15L, CNTN5, KCNA2, RYR2, GPR162, CDH16, KLHDC7B, F5, NFE2L3, FAM181B, STRA6, SAA1, LAMB3, MYOC, CUX2, NGEF, UBE2C, FOXJ1, FOSL1, CCL17, CLDN1, CTTNBP2, SCEL, IVL, TMT1B, KCNN4, CHRDL1, SKOR2, GDF10, NWD2, TESC, ABI3BP, ALOX5, MFSD2A, CSF2, GPR37, VSTM2A, DPT, CCL3, MUC21, RGS8
Column: 41467_2020_15955_MOESM6_ESM.xlsx-Sheet1-Unnamed_0
Caption: the Trk fusion gene (TFG), which carries a PB1 domain, is fused to the **3**  Supplementary Data 3

Paper: PMC7188865
